Paper: PMC12690836
Source: Rummagene, which extracts columns of genes from supplementary tables. Genes are given as human symbols even where the study used another organism, and not in the table's order.

Column: 12920_2025_2270_MOESM1_ESM.docx-1-Whole_Airway_Tree_1
Genes (256): CPA4, ACHE, CCDC33, KRT7, FBXO46, NFIB, CHAC1, KBTBD6, PIK3R4, DHX40, LRIG1, CAB39, TPPP2, MOAP1, VWA5A, ARPC5L, NBR1, EZR, NEFM, ARMCX5, KRTAP20-2, TRIP13, TTC14, OSBP, NDRG2, ATF3, POMZP3, RELL2, POLD3, ANGPTL2, IL20RB, SEMA7A, ADGRL3, DNASE1, CD59, ST3GAL1, SIRT3, ANTKMT, PLCXD2, CCR5, BTBD19, CASP14, H3-5, ZNF10, CLCC1, SBF2, KRTAP6-1, ZG16B, TMEM168, CPNE2, NR3C1, SERPINB13, IQGAP1, FABP4, LRMDA, PRR9, KRTAP19-5, TCF19, SUSD6, AFAP1, ZBED4, TSNAX, KALRN, KRTAP13-1, RAPGEF5, MAPKBP1, LRP12, SPG11, TSNAXIP1, MAPRE2, SUSD2, ODC1, DVL2, FNIP2, ZNF503, IFRD1, EFL1, SRGAP2, RBM28, ACAP1, CATSPERH, METTL23, ATXN7L3B, FIGN, UNC119, PUS10, DOCK7, KLHL36, EIF5AL1, BARX2, FAM167A, KCNA1, DLAT, SEPTIN10, KSR1, TTC21B, KRT6A, FILIP1L, AQP9, DCLRE1A, SLIT2, LRRC8B, EIF2AK3, PGAP6, TINCR, PPP1R16A, TRMT2A, TSPAN31, UCP3, CARD8, ERO1B, TBC1D10B, IL34, SLC5A1, EPAS1, DYNC2I2, CLASRP, ABHD18, IL22RA1, EML2, PHF21A, POF1B, RRAGC, IDI1, NUMB, PSORS1C1, BTRC, GPRC5D, MAST1, SETD7, RAB5IF, NPR2, MATCAP1, ZNF135, SLC10A6, CFAP54, SLC38A1, HCFC2, YAE1, TM9SF3, SPATS2, POTEG, RNASE13, THAP9, GPAT3, ZNF689, PDK2, RNPC3, KRTAP11-1, PPP1R12B, ANAPC16, KRTAP8-1, SERPINB12, GNG4, STRA6, RFX3, SIN3A, TXLNB, AKNAD1, KRTAP19-3, CENPU, RBM38, TRADD, RNF103-CHMP3, AGPAT1, ZNF638, SMAP2, SGMS1, ZNF250, CEP68, EMB, DNM3, CCDC148, RAB22A, DDX50, CD44, FUCA1, SLC35F2, BICDL2, KRTAP19-4, PRRG1, MEIOC, DENND1B, FGF12, ZNF711, SLITRK6, KATNAL2, PARP11, ELMOD1, KLF10, DEGS2, ZNF713, SLC25A26, TRIM2, PGF, SLC9A9, TBC1D8B, SLC37A2, ST3GAL6, PAF1, ZNF134, HCN3, ESYT2, H3C10, IFTAP, NOPCHAP1, HSF4, C5orf46, RCAN1, KRTAP7-1, APLF, ZNF630, TMEM203, RIMKLA, ST6GALNAC4, PKN1, CD8A, PCTP, AQP3, ELOVL4, ERI1, NFIA, H2AC25, TRPM2, KRTAP19-1, MIMS1, CDH13, CD79A, TLNRD1, HPCAL1, WAC, CDKAL1, TRMT1, ATP10B, SLC25A51, CD83, HDHD5, LRWD1, PTPN21, HES6, CPE, NLRC3, PTDSS2, RYBP, CERS3, SPTBN4, BIRC2, PGLYRP4, KLHL24, CCDC93, FAM124B, TSPAN13, ANKZF1, FLG2, POU2F3, ARHGAP39

Column: 12920_2025_2270_MOESM1_ESM.docx-3-Whole_Airway_Tree_1
Genes (202): BAG4, BTBD19, CCDC93, HPCAL1, UFL1, TOMM5, SMAP2, PDK2, NLRC3, OXNAD1, SUPV3L1, HCFC2, BLOC1S3, NDUFA10, GTF2B, MINDY3, ALKBH8, ZC3H3, ACHE, GNG4, TRPM2, ATPSCKMT, FHIT, USP4, AGPAT1, KRTAP13-1, ASIC3, ZNF713, ERP44, SLC25A51, FOXJ3, ATP6AP2, CDIPT, MAST1, SLC25A26, REM2, GPC5, HES6, CABP7, KPNA6, FAM217B, VPS11, RRAGC, RELL2, ZNF250, ZBED4, CEP68, POTEG, RBM28, ZNF282, UCP3, SEMA7A, APLF, POLR2C, BCL7B, HCN3, TMC4, CCNT1, PLA2G4B, CARD8, CTNND1, SOWAHC, PPP1R12B, EIF2AK3, SPG11, SPATS2, PIK3R4, ATP10B, TENT2, METTL23, NBR1, PKN1, DDAH2, THRAP3, STAT2, SGMS1, KBTBD6, ASB8, KRTAP19-5, POU2F3, NR3C1, CSNK2A3, YAE1, TRADD, TRMT2A, ACAP1, DELE1, EXOSC10, BTRC, PHC2, ZNF689, ZNF134, ALDH8A1, AAMP, LRRC8B, INPP5B, CLCC1, KRT7, NPR2, SIRT3, CLASRP, BIRC2, HAUS4, RBM38, SLITRK6, EPAS1, EZR, DLAT, ZNF711, ABHD18, WDR33, POMZP3, SPAG7, WAC, ANGEL1, NOPCHAP1, CD79A, CHAC1, ERI1, KCTD20, SLC9A9, DYNC2I2, ZMYND8, OS9, PARP11, CFAP54, SLIT2, NEFM, MEIOC, PEX19, LRP12, CDKAL1, CCDC148, NUMB, MAPKBP1, VMA21, ZNFX1, KLF10, KLHL36, RNF103-CHMP3, RNF130, IFTAP, ATXN7L3B, AAR2, XBP1, PTPN21, RAB5IF, SPDYE16, CD83, HSF4, DCTN1, KRTAP7-1, TLNRD1, VIPAS39, NAA35, TRAPPC10, CLCN6, AP3M2, TMEM203, TINCR, ZNF503, SLC35F2, CCR5, DHX40, RIMKLA, CD44, RTF2, AP1G1, KLHL24, LRMDA, FGF12, ITGB2, ARHGAP39, PTTG1IP, PRPF38A, CPNE2, ODC1, OSBP, AFF4, BBS10, SPATA7, ARSA, ZNF638, GGH, KCNA1, PGF, TSPAN31, SUSD6, IDH3G, SSR2, LNPEP, H3-5, DRC2, CATSPERH, TMCC2, ADPRHL1, COPG1, KRTAP6-1, BUD23, PRRC1, PDS5A, TRIM2
